Source: Rummagene, which extracts columns of genes from supplementary tables. Genes are given as human symbols even where the study used another organism, and not in the table's order.

Genes (46): ATP6V0D2, AVPI1, BCAT1, BDNF, CALB1, CAND1, CC2D1A, CCDC70, CCNT1, CD24, CD55, CGN, CHST11, CLEC10A, COPS9, CRB2, DAB2IP, DKKL1, DPYS, HABP4, KDELR2, LAMTOR4, LIN52, MECP2, MED8, MID1, MNAT1, MPDU1, MTAP, N4BP2L2, NDUFAF8, NGRN, NOL8, NOP10, NUF2, PAICS, PLAG1, POLR2B, SCAP, SMYD4, SRFBP1, STN1, TFIP11, TIMMDC1, TSLIG3C, UBE2L6
Column: 41540_2019_90_MOESM4_ESM.xlsx-CRC_GeneSets-Unnamed_151
Caption: of the data, the clusters of co-expression (subsequently referred to as modules, Supplemental Table **2**)  Supplemental Table 2

Genes (44): ATP6V1B1, AZIN2, BCHE, BEND5, CALM3, CAPN7, CCDC27, CCDC78, CCNT2, CD46, CDA, CHMP5, CIITA, CLEC12A, COPZ1, DAPK2, DLG4, DRD1, FARSA, HBQ1, KDM7A, LANCL2, MED12, MFN2, MMGT1, MOAP1, MPC2, MPRIP, NAA35, NF1, NIPA1, NPDC1, NPTN, NUP133, PABPC3, PAQR3, PARP4, PLEKHF2, PPA2, SRP19, TANGO2, THAP7, TKT, USP18
Column: 41540_2019_90_MOESM4_ESM.xlsx-CRC_GeneSets-Unnamed_152
Caption: of the data, the clusters of co-expression (subsequently referred to as modules, Supplemental Table **2**)  Supplemental Table 2

Genes (47): B3GNT4, BCL6, BEND6, CALR, CAPRIN1, CCDC57, CCDC83, CCP110, CD164, CDC42EP5, CHST5, CITED2, CLIC2, COQ5, CSTF1, DAPP1, DENND11, DLL4, DTX1, FBL, HCFC2, LFNG, MED14, MIB2, MKS1, MOK, MORC4, MPV17, MPZL1, NAA16, NANS, NFE2L1, NIPA2, NR2F2, ODR4, PABPC4, PCDHB3, PCID2, POLR1A, PPARGC1A, SEC22C, SPAG7, SSX2IP, TAFA4, TBC1D22A, THOC5, TMA7
Column: 41540_2019_90_MOESM4_ESM.xlsx-CRC_GeneSets-Unnamed_153
Caption: of the data, the clusters of co-expression (subsequently referred to as modules, Supplemental Table **2**)  Supplemental Table 2

Genes (50): ATP6V1G2, B4GALNT1, BCL6B, BEX1, CAMK2B, CASP8AP2, CCDC61, CCDC85A, CD177, CDH3, CFAP92, CIB1, CLEC2B, CMKLR1, COX5B, CTNNBL1, DCAF4L2, DMRTA2, DZIP3, EFHD1, FAM124B, FBLIM1, HDAC1, LIMK1, LRR1, METTL2B, MICALL2, MLLT6, MOSPD1, MRM3, MRPL9, NAALADL2, NCBP1, NKIRAS2, NMB, NRBP1, NTMT1, PAIP2, PAOX, PCDHB9, PCLO, POLR2K, PPAT, SELENOK, SPATA20, TAF7, TCF20, TMEM171, TMEM41A, WARS1
Column: 41540_2019_90_MOESM4_ESM.xlsx-CRC_GeneSets-Unnamed_154
Caption: of the data, the clusters of co-expression (subsequently referred to as modules, Supplemental Table **2**)  Supplemental Table 2

Genes (50): ATP11B, B4GALNT3, BDNF, BEX4, CAMSAP3, CBR1, CCDC70, CCDC91, CDC37L1, CDKL1, CKAP4, CLEC2D, CMTM2, COX7A2L, CTSA, DCDC2, DMRTB1, EBLN2, EGFR, FAM219A, FBXL12, HMG20B, KIAA1549, LMBR1, LSM12, MICOS10, MID1, MLX, MOSPD2, MRPL19, MRPL24, MSMO1, NAXD, NDUFA8, NLE1, NOP10, NSMCE3, NUP188, PARP1, PCDHB10, PCMTD1, PDS5B, POP1, PPID, SENP5, SNX2, SQLE, TFIP11, TMEM42, TNIP1
Column: 41540_2019_90_MOESM4_ESM.xlsx-CRC_GeneSets-Unnamed_155
Caption: of the data, the clusters of co-expression (subsequently referred to as modules, Supplemental Table **2**)  Supplemental Table 2

Genes (50): ATP12A, BAALC, BEND5, BGN, CAPN1, CBS, CCDC106, CCDC78, CD99, CDCA7, CDKN1A, CKMT1B, CLEC4A, CNTN6, COX14, CTSH, DDO, DNAAF1, EDA, ELOVL2, FANK1, FBXL19, HMGCL, KIAA1958, LMTK2, MAN2B1, MMD, MMGT1, MRPL36, MRPL52, MSL3, MTERF4, NDFIP2, NDUFB6, NLK, NPTN, NUP214, NUSAP1, PCDHB11, PDE7A, PERP, PPIL3, PPP1R16A, SETD2, SPDL1, SREBF1, TBCA, THAP7, TMEM115, TNRC6B
Column: 41540_2019_90_MOESM4_ESM.xlsx-CRC_GeneSets-Unnamed_156
Caption: of the data, the clusters of co-expression (subsequently referred to as modules, Supplemental Table **2**)  Supplemental Table 2

Genes (48): ATP13A5, BAGE, BEND6, BHLHE22, CAPN10, CCAR1, CCDC107, CCDC83, CDH1, CDKN2C, CLCA1, CLEC4D, COL6A5, CPSF3, CTSV, DDX53, DNAH6, EFHC1, EMX2, FBF1, FBXO46, HMGN2, KIF5B, MAP3K9, MORC4, MRM1, MRPL55, MTHFD1, MTM1, MVD, NEK6, NME1, NR2F2, OAZ2, ODF2, PCDHB12, PDP1, PEX11B, PHACTR2, PPP3CA, PRKDC, SFMBT1, SRA1, SRR, TBL1XR1, THOC5, TOB2, TOMM70
Column: 41540_2019_90_MOESM4_ESM.xlsx-CRC_GeneSets-Unnamed_157
Caption: of the data, the clusters of co-expression (subsequently referred to as modules, Supplemental Table **2**)  Supplemental Table 2

Genes (48): ATRNL1, BAGE4, BEX1, BHLHE41, CAPN15, CCDC6, CCDC85A, CDC14B, CDHR1, CES3, CLEC4E, CORO1A, CRADD, CTTNBP2, DNAJB12, EFNA2, EN1, FBXL2, FBXW4, HNRNPA2B1, KLHDC10, MAP4K5, MOSPD1, MRPL10, MRPS14, MTMR1, MVP, NAA30, NEK3, NELFB, NRBF2, ODAD1, OIP5, PAXX, PCDHB14, PEX19, PEX2, PHF11, PRMT9, PTDSS1, SGPP2, SREK1IP1, STARD4, THG1L, TMEM171, TOMM22, TOPBP1, XAF1
Column: 41540_2019_90_MOESM4_ESM.xlsx-CRC_GeneSets-Unnamed_158
Caption: of the data, the clusters of co-expression (subsequently referred to as modules, Supplemental Table **2**)  Supplemental Table 2

Genes (49): ATXN3L, BAIAP3, BEX4, BHMT2, CAPNS1, CCDC136, CCDC18, CCDC91, CDC42BPA, CDHR2, CFB, CLCN4, CLEC5A, COTL1, CRIPT, CXADR, DEFB126, DNASE1L2, EHBP1, ENTPD4, FBXW9, HOOK1, KLHL7, MAPK1IP1L, MMACHC, MOSPD2, MRPL12, MRPS30, MYBBP1A, MYF5, NDUFB1, NFX1, NHLRC3, NMT1, NRBP1, PDCL, PFDN2, PHF20L1, PIBF1, PTGR2, PTK2, SH3GL2, SRFBP1, STX8, TMED7, TNIP1, TRMT10C, TRMU, XRN1
Column: 41540_2019_90_MOESM4_ESM.xlsx-CRC_GeneSets-Unnamed_159
Caption: of the data, the clusters of co-expression (subsequently referred to as modules, Supplemental Table **2**)  Supplemental Table 2

Genes (49): ATXN7L2, BBOX1, BGN, BICC1, CARHSP1, CCDC106, CCDC144A, CCDC34, CDHR5, CDK3, CFC1, CLDN12, CLEC7A, CPVL, CRY1, CXCR3, DEGS2, DNASE2B, EIF3C, FBXW10, FDX2, HPDL, KLHL35, MARK3, MMEL1, MRPL27, MSL3, MSTO1, MYL6, NAA10, NEDD8, NIPSNAP3A, NOL11, NSMCE3, NUDT15, PAK6, PCGF3, PHF2, PI4KB, PLAG1, POLB, PUF60, SHQ1, SRP19, TMED9, TNRC6B, TSPO, TUSC2, YY1AP1
Column: 41540_2019_90_MOESM4_ESM.xlsx-CRC_GeneSets-Unnamed_160
Caption: of the data, the clusters of co-expression (subsequently referred to as modules, Supplemental Table **2**)  Supplemental Table 2

Genes (50): AURKC, BCAM, BHLHE22, BICD2, CARM1, CCDC107, CCDC59, CDK5RAP1, CDK5RAP3, CGN, CLDN18, CLEC10A, CR1, CS, CXXC4, DENND6B, DPF1, DRC12, EIF4G3, EPPIN, FCAMR, FEM1A, IFT25, KRIT1, MBIP, MOV10, MRPL38, MTM1, MYO1C, NBDY, NEK9, NME7, NPEPPS, NUFIP1, NUSAP1, PARP16, PDS5A, PHPT1, PIGC, PLEKHF2, POLR1D, PYCR3, QDPR, SLC25A20, SSX2IP, TFRC, TMEM161B, TOB2, TST, ZFYVE27
Column: 41540_2019_90_MOESM4_ESM.xlsx-CRC_GeneSets-Unnamed_161
Caption: of the data, the clusters of co-expression (subsequently referred to as modules, Supplemental Table **2**)  Supplemental Table 2

Genes (46): AVPI1, BCAN, BHLHE41, BMP1, CASKIN1, CCDC159, CCDC77, CDK10, CDK12, CHMP5, CLEC12A, CLIC3, CR2, CSTF2T, CXXC5, DRD3, ELOA2, FCRLB, FHOD1, HTATIP2, LAMTOR4, MRPL45, MTMR1, MTR, NATD1, NDUFA1, NEMF, NMRK1, NPLOC4, NUP58, OAZ2, ODAD1, PCDHA3, PGM2, PIGM, PIGO, POLR1A, POMP, RAB28, RAB2A, SLC25A26, TAF7, TIMM22, TMEM167A, TOM1, U2SURP
Column: 41540_2019_90_MOESM4_ESM.xlsx-CRC_GeneSets-Unnamed_162
Caption: of the data, the clusters of co-expression (subsequently referred to as modules, Supplemental Table **2**)  Supplemental Table 2

Genes (47): AZIN2, BHMT2, BMP5, CCDC136, CCDC185, CCDC93, CDK13, CDKN1B, CHST5, CLIC2, CLIC5, CREBL2, CSTF3, CYB5B, DGCR6L, DUX1, ETNPPL, FER1L5, FKBP8, ICMT, LANCL2, MED6, MRPL20, MRPL58, MTRR, MYF5, NCBP3, NDUFB11, NOL8, NPAS4, NSF, OIP5, PAN3, PCLAF, PGRMC2, PIP5K1B, PMF1, POLR2K, PROSER1, RAB40AL, RAP1GDS1, SLC25A38, TMEM11, TOMM22, TRIM23, TTC38, UBA2
Column: 41540_2019_90_MOESM4_ESM.xlsx-CRC_GeneSets-Unnamed_163
Caption: of the data, the clusters of co-expression (subsequently referred to as modules, Supplemental Table **2**)  Supplemental Table 2

Genes (45): B3GNT4, BCL2L11, BICC1, BMP8A, CBLC, CCDC144A, CCDC187, CDK19, CHST6, CLINT1, CMKLR1, CREM, CTBP2, CYFIP2, DNAAF19, ENC1, F2, FGA, FOXP4, IFFO2, LFNG, METTL17, MRPL37, MRPS7, MTX1, NAA10, NCOR1, NKAP, NPDC1, NRDE2, NSRP1, PDE8A, PI4K2B, PKN3, PMVK, POP1, PRSS36, RAD21, RBPJ, SLC41A3, TBCA, TMEM102, TPST2, TRIM36, TTLL12
Column: 41540_2019_90_MOESM4_ESM.xlsx-CRC_GeneSets-Unnamed_164
Caption: of the data, the clusters of co-expression (subsequently referred to as modules, Supplemental Table **2**)  Supplemental Table 2

Genes (47): B4GALNT1, BCL7A, BICD2, BMPR1B, CBX2, CCDC125, CCKBR, CEBPG, CIB1, CLK3, CMTM2, CRHBP, CUEDC2, CYP2B6, DHRS3, DRC12, DYRK1B, EPC1, FGD1, FURIN, IFNAR1, LIMK1, MGAT2, MRPS15, MRPS23, NAXE, NBDY, NDEL1, NT5C, OSGEP, PAK6, PARP4, PDIA3, PIGG, PLGRKT, POGK, PPP1R16A, PSPC1, RB1CC1, RCHY1, SMARCC1, TBL1XR1, TMEM107, TRIM59, TRMU, TUBGCP2, UBA3
Column: 41540_2019_90_MOESM4_ESM.xlsx-CRC_GeneSets-Unnamed_165
Caption: of the data, the clusters of co-expression (subsequently referred to as modules, Supplemental Table **2**)  Supplemental Table 2

Genes (50): B4GALNT3, BCL10, BMP1, BNC2, CBX5, CCDC138, CCDC159, CCL27, CDNF, CELF1, CKAP4, CLMN, CNTN6, CRTAM, CUL3, DHX58, ECHDC2, EPM2AIP1, FGFBP2, FUS, IFNGR2, LMBR1, LRRC34, MIA2, MRTO4, MTMR4, NCSTN, NDUFA1, NEURL4, NKRF, NT5C3B, NTMT1, OXA1L, PARP16, PCID2, PEAK1, PLA2G12A, PMPCA, POLR3C, PRKDC, PTCH1, RBM12B, RFC1, THG1L, TMEM141, TSPO, TTC1, TUBGCP6, UBP1, UQCC5
Column: 41540_2019_90_MOESM4_ESM.xlsx-CRC_GeneSets-Unnamed_166
Caption: of the data, the clusters of co-expression (subsequently referred to as modules, Supplemental Table **2**)  Supplemental Table 2

Genes (51): BAALC, BDKRB1, BMP5, BNIP2, CBX8, CCDC185, CCNB1, CCSER1, CDX2, CELF2, CKMT1B, CLTB, COL6A5, CRYBG3, CUTC, CYP4F2, DKKL1, EFNB1, ERC1, FGFBP3, FUT1, IL10RB, LMTK2, LRRC49, MLH3, MSRB2, MVB12B, NDUFB11, NDUFS2, NOL3, NONO, NUFIP2, NUP188, OXCT1, PCDHA3, PCLO, PEX11A, PLK4, POLE3, PPEF2, PTDSS1, RAP2A, RDH10, RGS12, SKIC3, TAFA4, TMED7, TMEM238L, TST, TXN2, UMPS
Column: 41540_2019_90_MOESM4_ESM.xlsx-CRC_GeneSets-Unnamed_167
Caption: of the data, the clusters of co-expression (subsequently referred to as modules, Supplemental Table **2**)  Supplemental Table 2

Genes (46): BAGE, BDKRB2, BMP8A, BNIP3, CCDC15, CCDC187, CCNC, CD7, CEACAM1, CELF6, CLCA1, CLVS1, CORO1A, CSF1, CYP4F3, DCLRE1A, DLG4, EIF4EBP2, FAM124B, FIBCD1, KLHL27, LRWD1, MNAT1, MTF2, MYO1D, NDUFS6, NKAP, NSDHL, NUP214, NUP88, PAPOLA, PCLAF, PDS5B, PIAS1, PLRG1, POLR1E, PPOX, PTK2, RECQL4, RNF4, TMED9, TMEM256, TTC12, TXNRD2, UBE2B, UQCRC1
Column: 41540_2019_90_MOESM4_ESM.xlsx-CRC_GeneSets-Unnamed_168
Caption: of the data, the clusters of co-expression (subsequently referred to as modules, Supplemental Table **2**)  Supplemental Table 2

Genes (44): BAGE4, BEND2, BMPR1B, BNIP3L, CCDC63, CCKBR, CCND2, CD70, CEACAM5, CELSR3, CNGA1, COTL1, CSF1R, DCTN5, DLL4, ELFN1, FAM219A, FIG4, GADD45GIP1, IRF2, LSM5, MOAP1, MTFR1L, MYO19, NEK2, NUP62CL, NUP85, ODF2, ORMDL2, PARP2, PDE8A, PERP, PIF1, POLR2B, POMT1, PPP1R15B, PUF60, RB1, REEP6, RWDD4, SPATA22, TMEM161B, UBE2D2, UBE2L3
Column: 41540_2019_90_MOESM4_ESM.xlsx-CRC_GeneSets-Unnamed_169
Caption: of the data, the clusters of co-expression (subsequently referred to as modules, Supplemental Table **2**)  Supplemental Table 2

Genes (48): BAIAP3, BEST1, BNC2, BOC, CCDC86, CCL27, CCNJ, CD79B, CEACAM6, CLCN4, CNNM4, CPVL, CSF2, CYP4F11, DCUN1D1, DMRTA2, ELMOD3, FAM111A, FANK1, FKRP, GANAB, ITGB3BP, MOK, MTHFR, NAGLU, NEK7, NKRF, NXT2, OGFOD3, OS9, PAXX, PCK2, PDIA3, PHACTR2, PIGB, PPA2, PPP1R26, PPP2R5A, PYCR3, RBM26, RIDA, SAMD5, SPCS1, TMEM167A, TTC38, UBLCP1, UFD1, USP19
Column: 41540_2019_90_MOESM4_ESM.xlsx-CRC_GeneSets-Unnamed_170
Caption: of the data, the clusters of co-expression (subsequently referred to as modules, Supplemental Table **2**)  Supplemental Table 2

Genes (45): BBOX1, BLID, BNIP2, BST1, CCDC88B, CD226, CEACAM7, CEP95, CLDN12, COL17A1, CR1, CSF2RA, CYP27A1, DDX1, DMRTB1, EME2, FAM133B, FBF1, GAS6, KAT2B, MTOR, NARF, NENF, NLGN3, OCRL, OTUD1, OXLD1, PDCL, PEAK1, PHF11, PIGH, PPARGC1A, PPP6C, PRCC, RAB2A, RCBTB1, RIPK2, SAP30, SPICE1, TNFSF13, TRIM23, TTLL12, UIMC1, UQCR10, WDR3
Column: 41540_2019_90_MOESM4_ESM.xlsx-CRC_GeneSets-Unnamed_171
Caption: of the data, the clusters of co-expression (subsequently referred to as modules, Supplemental Table **2**)  Supplemental Table 2

Genes (48): BCAM, BLK, BNIP3, BTBD19, CCDC90B, CCNY, CCSER1, CDH15, CEBPA, CEP126, CLDN18, CR2, CSF2RB, DACH1, DDX18, DNAAF1, EML6, FBXL2, FRMPD1, GAST, KDF1, MRPL19, MUL1, NAT9, NIPBL, NONO, PAFAH1B1, PASD1, PEX11A, PHF2, PIBF1, PIH1D2, PNN, POU2AF3, PPAT, PRADC1, PRDX6, RAB40AL, RFC3, RMDN1, SCLT1, SPRYD4, TOM1L2, TRIM36, TUBGCP2, UQCRQ, WDR48, XPA
Column: 41540_2019_90_MOESM4_ESM.xlsx-CRC_GeneSets-Unnamed_172
Caption: of the data, the clusters of co-expression (subsequently referred to as modules, Supplemental Table **2**)  Supplemental Table 2

Genes (48): BCAN, BMF, BNIP3L, C1QTNF2, CCT2, CD7, CDH23, CEBPB, CEP135, CLIC3, COPB2, CSF3R, DARS1, DDX21, DNAH6, ENPP7, FAM161B, FZD9, GATAD2A, KDM1A, MAD1L1, MRPL52, MUTYH, NBR1, NIT1, NSDHL, PARN, PARP6, PCGF2, PHPT1, PIAS1, PIK3R3, POLB, PPID, PRKAB2, PRPF4, RAB40B, RFXAP, RND3, SCOC, SS18L2, TOP3A, TRIM59, TUBGCP6, UTP15, WDR53, XPNPEP1, YJU2
Column: 41540_2019_90_MOESM4_ESM.xlsx-CRC_GeneSets-Unnamed_173
Caption: of the data, the clusters of co-expression (subsequently referred to as modules, Supplemental Table **2**)  Supplemental Table 2

Genes (46): BMP6, BOC, C1QTNF3, CCDC97, CCT4, CD70, CDK5R2, CEL, CEP164, CLIC5, COQ10A, CREBL2, CST7, DBI, DDX23, DNAJB12, ENTPD2, FAM193B, FBXW10, GABRA3, GBF1, KDM4A, MAFK, MTA2, NSL1, NUP62CL, PBDC1, PBXIP1, PCYT2, PIF1, PIGO, PIP4P1, POLR1D, PPIL3, PRPF3, PRRC2B, RAD21, RLN1, RNF19A, SDAD1, TP53, TTC1, TXN2, UTP20, XPC, XPNPEP3
Column: 41540_2019_90_MOESM4_ESM.xlsx-CRC_GeneSets-Unnamed_174
Caption: of the data, the clusters of co-expression (subsequently referred to as modules, Supplemental Table **2**)  Supplemental Table 2

Genes (47): BCL2L11, BMP10, BST1, C1QTNF6, CCDC124, CCT7, CD79B, CEP290, CLINT1, CORO2A, CREM, CSTA, DDX47, DNASE1L2, FCAMR, GABRG3, GCDH, INSYN2A, KHDRBS1, MALSU1, MTHFD1, NADK, NDUFAF8, NSUN2, NXT2, PCBP1, PDHA1, PEX12, PIGB, PIP5K1B, PLEK2, POLR3GL, POMP, PPP3CA, PSEN2, PSMB7, RB1CC1, RLN2, RNF139, SEC24B, SKIC3, TADA3, TRAPPC1, TXNRD2, VDAC1, XRCC6, ZNF35
Column: 41540_2019_90_MOESM4_ESM.xlsx-CRC_GeneSets-Unnamed_175
Caption: of the data, the clusters of co-expression (subsequently referred to as modules, Supplemental Table **2**)  Supplemental Table 2

Genes (50): BCL7A, BMP15, BTBD19, C1QTNF7, CCDC134, CCT8, CD226, CDRT15, CELA1, CEP350, CLK3, CPEB2, CRHBP, CTLA4, DDC, DDX51, DNASE2B, EPO, FAM219B, FCRLB, GAGE4, GDE1, KIAA0319L, MCM7, NAA30, NASP, NF1, NTPCR, OCRL, PCCB, PDK3, PFN2, PKN3, PLEKHG3, PPCDC, PRMT9, PROSER1, PSMB4, PSMD5, RBM12B, RNF6, RPL7, SEPSECS, TATDN2, TRIM16, UBE2B, UBE2L3, VRK2, YDJC, ZNF445
Column: 41540_2019_90_MOESM4_ESM.xlsx-CRC_GeneSets-Unnamed_176
Caption: of the data, the clusters of co-expression (subsequently referred to as modules, Supplemental Table **2**)  Supplemental Table 2

Genes (48): BCL10, BMPER, C1QTNF2, C1R, CD9, CDH15, CDX4, CFAP44, CLMN, CPS1, CRTAM, CTSB, DDX27, DDX54, DOCK7, ERC2, FAM227B, FER1L5, GAMT, GDF3, MDH2, NBL1, NDUFB1, NFE2L1, NHSL3, NUF2, OFD1, PCSK9, PDZD11, PGS1, PLEKHH1, PLGRKT, PNN, PPIB, PRRG4, PRSS36, PSMD4, PTAR1, RDH10, RPL8, SH3BP2, TCAIM, TSR1, UBE2D2, UFD1, WDR36, ZBED4, ZXDC
Column: 41540_2019_90_MOESM4_ESM.xlsx-CRC_GeneSets-Unnamed_177
Caption: of the data, the clusters of co-expression (subsequently referred to as modules, Supplemental Table **2**)  Supplemental Table 2

Genes (46): BCO2, BNC1, C1QTNF3, C1S, CCND3, CDC7, CDH23, CEBPE, CEMIP, CFC1B, CLN3, CPT2, CRYBG3, CTSC, DDX55, DPF1, ERCC2, FARSB, FGA, GARNL3, GEMIN7, LRRC34, MDK, NDC1, NEDD8, NKIRAS2, NUP133, PCYT1A, PGK1, PHB1, PMPCA, PNP, PPIP5K1, PSPC1, PTBP3, PTGR2, PTTG2, RECQL4, RNF170, RPL26, SH3D19, TEX264, TTC19, UBLCP1, UQCR10, WDR41
Column: 41540_2019_90_MOESM4_ESM.xlsx-CRC_GeneSets-Unnamed_178
Caption: of the data, the clusters of co-expression (subsequently referred to as modules, Supplemental Table **2**)  Supplemental Table 2

Genes (46): BDKRB1, BOLL, C1QTNF6, C1orf198, CCNE1, CDC25C, CDK5R2, CELF4, CGAS, CLTB, CRACR2A, CSF1, CTSD, DEFB1, DENR, DRD3, ERICH4, FBXO9, FGD1, GFI1B, KIF1B, LRRC49, MEPCE, NDUFS5, NEK9, NLE1, NUP155, OBI1, OTUD5, PDE4A, PGRMC1, PHF12, POLE2, POLE3, PRC1, PTCH1, PTGES2, RAB3GAP2, REEP6, RPL30, SKA2, THOC7, TVP23B, UIMC1, WWC1, XPA
Column: 41540_2019_90_MOESM4_ESM.xlsx-CRC_GeneSets-Unnamed_179
Caption: of the data, the clusters of co-expression (subsequently referred to as modules, Supplemental Table **2**)  Supplemental Table 2

Genes (48): BDKRB2, BPIFA1, C1QTNF7, C1orf216, CCNF, CDC40, CELSR1, CEP68, CHD2, CLVS1, CRACR2B, CSF1R, CTSL, DENND4C, DEPDC1, DUX1, ERMAP, FBXO11, FGFBP2, GCSAM, GIPC1, KIF2C, LRWD1, METTL2A, NEMF, NFYC, NLK, ODR4, PARP6, PDK1, PHF6, PIP4K2B, POLR1E, POLR3GL, PPM1A, PSMA4, PTRH1, QDPR, RABGAP1L, RAP2A, RIDA, RPIA, SLAIN2, THUMPD3, TXNDC17, UQCRQ, XPNPEP1, XRCC4
Column: 41540_2019_90_MOESM4_ESM.xlsx-CRC_GeneSets-Unnamed_180
Caption: of the data, the clusters of co-expression (subsequently referred to as modules, Supplemental Table **2**)  Supplemental Table 2

Genes (45): BEND2, BPIFA3, C1R, CCNO, CDC123, CDRT15, CEMP1, CEP250, CHD4, CMTM4, CREB3L1, CSF2, DEPDC1B, DGAT2, ECRG4, ERVH48-1, FBXW7, FGFBP3, GDNF, GLB1L2, KLHL2, LSM5, NIPAL3, NME1, NPAS4, OTULIN, PBDC1, PDK4, PHF8, PNPO, POMT1, PPCDC, PPP1R3E, PTPN9, PUM3, RAB28, RABIF, RIPK2, RRM2B, SLBP, TIMMDC1, UBB, UTP15, XPNPEP3, YTHDC2
Column: 41540_2019_90_MOESM4_ESM.xlsx-CRC_GeneSets-Unnamed_181
Caption: of the data, the clusters of co-expression (subsequently referred to as modules, Supplemental Table **2**)  Supplemental Table 2

Genes (46): BEST1, C1RL, CCS, CDCA3, CDX4, CEP112, CERK, CHD9, CNGA1, CREB3L4, CSF2RA, CTSO, DEMA1, DEPDC4, DHTKD1, DYRK1B, EXTL1, FBXW12, FIBCD1, GH1, GMPPA, KLHL21, MIOS, NMNAT1, NRDE2, PAIP1, PDHA1, PDPR, PHKA1, POLDIP2, PPIB, PPP1CB, PPP1R13B, QSOX2, RAB8B, RALGPS2, RAP1GDS1, RB1, RMDN1, RRS1, SAP18, TKT, UBE2G1, UTP20, XRCC6, ZBED3
Column: 41540_2019_90_MOESM4_ESM.xlsx-CRC_GeneSets-Unnamed_182
Caption: of the data, the clusters of co-expression (subsequently referred to as modules, Supplemental Table **2**)  Supplemental Table 2

Genes (47): BICD1, BPIFC, C1S, C3, CD2BP2, CDK1, CEBPE, CEP128, CERS6, CHKB, CNNM4, CRELD1, CSF2RB, CX3CR1, DHFR, DHX35, ECHDC2, F11, FIG4, GLB1L, GPI, KPNA6, NMT1, NOC2L, NUTF2, PAOX, PDK3, PEMT, PHKA2, POLG2, PPIP5K1, PPP1R26, PPP2R3C, RAB11A, RAB14, RAVER2, RBM26, RBM8A, RND3, SAMD12, SAP30L, SLC30A9, TMA7, USP22, VDAC1, YDJC, ZCCHC9
Column: 41540_2019_90_MOESM4_ESM.xlsx-CRC_GeneSets-Unnamed_183
Caption: of the data, the clusters of co-expression (subsequently referred to as modules, Supplemental Table **2**)  Supplemental Table 2

Genes (46): BLID, BPY2, C1orf198, CDK2, CELF4, CEP131, CEP15, CES2, COG2, CRIP1, CSF3R, CXCL5, DHX37, DIDO1, EFNB1, FAAP24, FKRP, GLB1L3, GPR35, KTI12, NOL11, NOL9, OCEL1, PDZD11, PEX5L, PIGA, POLR1G, POU2F3, PPP2R5C, PPP6C, PRC1, RABEPK, RAD51, RBM34, RBPJ, RCBTB1, RNF19A, SBNO1, SCGB1A1, SMAD1, TENT4A, TMEM41A, VPS53, VRK2, ZBED4, ZCCHC10
Column: 41540_2019_90_MOESM4_ESM.xlsx-CRC_GeneSets-Unnamed_184
Caption: of the data, the clusters of co-expression (subsequently referred to as modules, Supplemental Table **2**)  Supplemental Table 2

Genes (46): BLK, C1orf216, C3orf80, CD151, CDK4, CELSR1, CEPT1, CFAP52, CHML, COL17A1, CRYBG1, CST7, CXCL6, DIABLO, DIO3, EIF4EBP2, FABP2, FLCN, GLDC, GPR108, KYAT3, MAD1L1, MKRN1, NOTCH1, NPHP4, OR7A10, PARP1, PFAS, PGK1, PIN4, PPM1D, PRADC1, PSMA4, RABGAP1, RCCD1, RCHY1, RCOR3, RFC3, RNF139, SCRIB, SCTR, SMARCA5, TMEM42, WDR36, WRAP53, ZFP62
Column: 41540_2019_90_MOESM4_ESM.xlsx-CRC_GeneSets-Unnamed_185
Caption: of the data, the clusters of co-expression (subsequently referred to as modules, Supplemental Table **2**)  Supplemental Table 2

Genes (43): BMF, BRDT, CD320, CDK17, CEMP1, CFAP126, CIRBP, CRYGA, CSTA, CXCL8, DNA2, ECRG4, ELFN1, FAHD2B, FRMPD1, GPRC5D, LAMTOR5, MAFK, MNX1, NPEPPS, NRAS, OSGEP, PFN1, PGRMC1, PIR, POU2AF3, PPP2R5E, PRKAR1A, PRPF4, PTPN9, RABL6, RCN2, RFC1, RFESD, RFXAP, RPL7, SDCBP, SERP2, SMARCAD1, TMEM115, WDR41, YWHAE, ZFYVE16
Column: 41540_2019_90_MOESM4_ESM.xlsx-CRC_GeneSets-Unnamed_186
Caption: of the data, the clusters of co-expression (subsequently referred to as modules, Supplemental Table **2**)  Supplemental Table 2

Genes (45): ARLN, BMP6, BRINP1, CDKAL1, CEP112, CFAP73, CFTR, COP1, COPB2, CRYGD, CTLA4, CXCL13, DEMA1, DKK4, DNAJC9, ELMOD3, FAM53A, FZD9, GLRA2, GPX4, LDHC, MALSU1, NPLOC4, NUDC, OSTF1, PDCD6, PHF1, PHF6, PJA1, PPP3CB, PRPSAP1, PRRC2B, RAB8B, RAD23B, RFX7, RGS12, RLN1, RPL8, SETDB2, SEZ6L2, SMIM20, TOMM70, WWC1, ZC3H12D, ZMAT2
Column: 41540_2019_90_MOESM4_ESM.xlsx-CRC_GeneSets-Unnamed_187
Caption: of the data, the clusters of co-expression (subsequently referred to as modules, Supplemental Table **2**)  Supplemental Table 2

Genes (47): BMP10, BTBD9, C3, C5orf46, CDC34, CDYL, CEP128, CFAP100, CHD6, CLASP2, COQ10A, CRYM, CTSB, CXCR1, DLX4, DNM1L, EME2, GABRA3, GMIP, GRAMD1A, LDLRAP1, MCM7, MPLKIP, NSF, ORC1, OXA1L, PEX11B, PHF23, PHF8, PKD2L2, PPP4R3A, PRR15L, PSMB7, RAB11A, RALGDS, RLN2, RMDN3, RNF115, RNF4, RPL26, SACK1A, SFT2D3, SNX25, TOPBP1, XRCC4, ZFP3, ZNF354A
Column: 41540_2019_90_MOESM4_ESM.xlsx-CRC_GeneSets-Unnamed_188
Caption: of the data, the clusters of co-expression (subsequently referred to as modules, Supplemental Table **2**)  Supplemental Table 2

Genes (46): AFG2A, BMP15, BTN1A1, C7, CDC37, CEBPZ, CEP131, CEP15, CHDH, CLCN6, CORO2A, CTNNA1, CTSC, CXCR2, DMD, DPCD, EML6, GABRG3, GNAO1, GRM2, LEPROT, MDH2, NSRP1, OSCP1, OXCT1, PEX19, PHKA1, PIK3CA, PLA2G1B, PRMT5, PSMB3, PSMD5, RAD51, RBM18, RNF111, RNF187, RNF6, RPL22L1, RPL30, SACK1G, SHARPIN, SKA3, TRAPPC6A, YTHDC2, ZNF18, ZNF354B
Column: 41540_2019_90_MOESM4_ESM.xlsx-CRC_GeneSets-Unnamed_189
Caption: of the data, the clusters of co-expression (subsequently referred to as modules, Supplemental Table **2**)  Supplemental Table 2

Genes (44): BMPER, BTN2A1, C3orf80, CDC42EP2, CEBPZOS, CEPT1, CGB8, CHGA, CLHC1, CPEB2, CTSD, CTSE, CXCR4, DMRT2, DPY30, ENPP7, FNBP4, GAGE4, GNAT3, GRM5, MDK, MRM2, NT5C, PAFAH2, PAPOLA, PFDN2, PHETA1, PHKA2, PIK3IP1, PLP2, PSEN1, PSMC5, PTAR1, RC3H2, RCCD1, RNPEP, RPAP1, RWDD4, SLC25A32, SLC2A12, SRP72, TRMT10C, ZBED3, ZNF232
Column: 41540_2019_90_MOESM4_ESM.xlsx-CRC_GeneSets-Unnamed_190
Caption: of the data, the clusters of co-expression (subsequently referred to as modules, Supplemental Table **2**)  Supplemental Table 2

Genes (42): BNC1, BTNL3, C8orf48, CDCA5, CENPA, CHD5, CHGB, CLIP1, CPS1, CTSL, CXCL1, CXCR6, DNAJA2, ENTPD2, FAM110D, GAMT, GRWD1, MEPCE, MRPL32, NT5C3B, PANK4, PARP2, PI4KB, PIGA, PIP4K2C, PLS3, PSMA3, PSMD3, PTBP3, RCL1, RCN2, RNF170, RPL31, RPS6KC1, RRM2B, SAMD5, SLC39A4, SLC7A1, STX18, TUSC2, VPS26C, ZCCHC9
Column: 41540_2019_90_MOESM4_ESM.xlsx-CRC_GeneSets-Unnamed_191
Caption: of the data, the clusters of co-expression (subsequently referred to as modules, Supplemental Table **2**)  Supplemental Table 2

Genes (40): ARLN, BOLL, BTNL8, C8orf58, CDH7, CENPH, CFAP61, CHKA, CLK1, CPT2, CXCL2, CYBB, DNAJC5, DTYMK, FAM181B, GARNL3, GTF2F1, METTL2A, NUFIP2, OBI1, PARK7, PCK2, PIGC, PIN4, PITPNA, PLXNA3, PSMA6, PSMD11, PTGES2, REXO4, RFX7, RPP25, RRP15, RRS1, SAP30, SLC20A2, SLC45A4, TACC3, ZCCHC10, ZSWIM7
Column: 41540_2019_90_MOESM4_ESM.xlsx-CRC_GeneSets-Unnamed_192
Caption: of the data, the clusters of co-expression (subsequently referred to as modules, Supplemental Table **2**)  Supplemental Table 2

Genes (39): BTNL9, C5orf46, C8orf88, CDK2AP2, CENPK, CFAP69, CHMP4B, CHRNA4, CRACR2A, CTSO, CXCL3, CYLD, DNAJC6, DUSP11, EPO, GOT1L1, GTPBP3, INKA1, MRPS33, PARS2, PCNX3, PIGM, PIR, PNPLA4, PSMD12, PTPN3, RFK, RMDN3, RPIA, RPS17, S100G, SAMD12, SAXO2, SLC25A15, SLC52A2, TACR3, U2SURP, ZFP62, ZZEF1
Column: 41540_2019_90_MOESM4_ESM.xlsx-CRC_GeneSets-Unnamed_193
Caption: of the data, the clusters of co-expression (subsequently referred to as modules, Supplemental Table **2**)  Supplemental Table 2

Genes (43): BPIFA1, C7, C9orf72, CDK18, CENPO, CFAP73, CHN2, CHRNB4, CLK2, CRACR2B, CX3CR1, CYP2C18, CYSLTR1, DNM3, DYRK4, EPX, GABRE, GCSAM, GP5, HCFC1, MIOS, NUP85, PDE6D, PIGH, PJA1, PLSCR4, PMF1, POF1B, POPDC1, PSMB5, PTRH1, PTRH2, RMI1, RNF111, RPS27L, SCAMP3, SCGB1A1, SCLT1, SLC46A3, SMKR1, TADA2B, UBA2, ZFYVE16
Column: 41540_2019_90_MOESM4_ESM.xlsx-CRC_GeneSets-Unnamed_194
Caption: of the data, the clusters of co-expression (subsequently referred to as modules, Supplemental Table **2**)  Supplemental Table 2

Genes (39): BPIFA3, C11orf96, CDV3, CENPW, CFAP100, CHP2, CHRNG, CLK4, CPLANE2, CRB3, CXCL5, CYP2J2, CYTH1, DNMBP, E2F6, ERC2, GALNT11, GDNF, GPD1, HCRT, MTERF1, OGFOD3, PEF1, PIH1D2, PKD2L2, PMVK, PNPLA3, POLA1, PSMC1, PUM3, PYCR1, RNF20, RPAP1, RPUSD2, SCCPDH, SCOC, SCRIB, TAPT1, ZMAT2
Column: 41540_2019_90_MOESM4_ESM.xlsx-CRC_GeneSets-Unnamed_195
Caption: of the data, the clusters of co-expression (subsequently referred to as modules, Supplemental Table **2**)  Supplemental Table 2

Genes (39): C14orf132, C1QL1, C8orf48, CDX1, CEP55, CHPT1, CHST13, CREB3L1, CXCL6, CYP4V2, CYTH4, DNMT3A, ECT2, ERCC2, GDAP2, GH1, GPR87, HIGD2A, OXLD1, PEX14, PIK3R3, PLA2G1B, PNRC1, POGK, PSMC6, QSOX2, RAB11FIP4, RNF38, RPL31, RSL24D1, SAP18, SAXO4, SCYL3, SDAD1, SDCBP, SMIM19, TBC1D1, UBA3, ZNF354A
Column: 41540_2019_90_MOESM4_ESM.xlsx-CRC_GeneSets-Unnamed_196
Caption: of the data, the clusters of co-expression (subsequently referred to as modules, Supplemental Table **2**)  Supplemental Table 2

Genes (42): BMERB1, BPIFC, C1orf56, C8orf58, CEP57L1, CGB8, CHRM3, CILP2, CMBL, CREB3L4, CXCL8, CYSTM1, CYTIP, DNTTIP1, EDRF1, ERICH4, FAM229A, GIP, GPR135, MKRN1, NCAPG2, PASD1, PGD, PIP4P1, PLP2, POLR2A, POLR3C, PQBP1, PYM1, RAB14, RAD51C, RPP25, RPP25L, RTF1, SAP30L, SDCCAG8, SEC24B, SEZ6L2, SPATA13, TBC1D14, UBP1, ZNF354B
Column: 41540_2019_90_MOESM4_ESM.xlsx-CRC_GeneSets-Unnamed_197
Caption: of the data, the clusters of co-expression (subsequently referred to as modules, Supplemental Table **2**)  Supplemental Table 2

Genes (40): BPY2, C16orf89, C8orf88, CENPN, CEP63, CHD5, CIRSR, CKB, CMTM1, COXFA4, CRELD1, CXCL13, DDB2, DEF6, DPEP1, EEF1AKMT2, ERMAP, GLB1L, GPR150, H3C1, LRIF1, MNX1, PCGF2, PHACTR4, PLEK2, PLS3, POU6F1, PPEF2, PRAME, RAB2B, RABEPK, RPS17, RRAGA, SBNO1, SCAPER, SDE2, SEPSECS, SPRY2, TBCK, UMPS
Column: 41540_2019_90_MOESM4_ESM.xlsx-CRC_GeneSets-Unnamed_198
Caption: of the data, the clusters of co-expression (subsequently referred to as modules, Supplemental Table **2**)  Supplemental Table 2

Genes (41): C19orf12, C1orf87, C9orf72, CEP57, CEP83, CITED4, CKMT2, CMTR2, CRIP1, CXCR1, DEFA5, DENND3, DPM1, EIF2B1, ERVH48-1, FAM241B, GLB1L3, GOLGA4, GSDMC, LRP8, NDUFB2, PCYT2, PIGF, PLEKHG3, PLXNA3, PPOX, PRDX4, PROS1, RAB15, RABGAP1, RAPGEFL1, RPS27L, SAPCD2, SCTR, SDHC, SEC11A, SETD7, SHARPIN, SPRYD7, THAP6, UQCRC1
Column: 41540_2019_90_MOESM4_ESM.xlsx-CRC_GeneSets-Unnamed_199
Caption: of the data, the clusters of co-expression (subsequently referred to as modules, Supplemental Table **2**)  Supplemental Table 2

Genes (42): BRDT, C11orf96, C1orf94, CEP104, CFAP20, CHRNA4, CLCA4, CLCN1, COL2A1, CRYBG1, CXCR2, DEFA6, DNAAF9, DNASE2, EIF2B4, EXTL1, GLDC, GOLGA6A, H6PD, HNRNPU, LRRC8B, MPLKIP, PEX12, PIGV, PLEKHH1, PMFBP1, PPP1R15B, PRICKLE3, PRPF8, RABGGTA, RABL6, RBM11, RPUSD2, SAT1, SECISBP2L, SERGEF, SERP2, SH3BP2, SLC25A32, SNX16, STARD13, THAP9
Column: 41540_2019_90_MOESM4_ESM.xlsx-CRC_GeneSets-Unnamed_200
Caption: of the data, the clusters of co-expression (subsequently referred to as modules, Supplemental Table **2**)  Supplemental Table 2

Genes (41): BRINP1, C14orf132, CABCOCO1, CERT1, CFDP1, CGGBP1, CHRNB4, CLCN2, CLDN9, CRYBG2, CXCR4, DENND2D, DOCK2, DRC1, EIF3A, F11, FAT2, GOLGA6L9, HAND1, HNRNPUL1, LRRC8D, NFE2L3, PFN2, PINK1, PNP, PNPLA4, PPP2R5A, PRKX, PRPSAP2, RAD23B, RETREG3, RSL24D1, SELENOS, SETDB2, SFT2D2, SH3D19, SLC39A4, SPIDR, SPMIP3, STK24, USP19
Column: 41540_2019_90_MOESM4_ESM.xlsx-CRC_GeneSets-Unnamed_201
Caption: of the data, the clusters of co-expression (subsequently referred to as modules, Supplemental Table **2**)  Supplemental Table 2

Genes (42): BMERB1, BTBD9, C1orf105, CACNA2D1, CFL1, CHAC1, CHRNG, CLDN1, CLDN14, COL27A1, CRYGA, CXCR6, DOCK8, DUSP16, EIF4B, ENTR1, FAAP24, GLRA2, GOLGA8A, HAPLN1, HOOK2, LRRC41, MRM2, NIPSNAP2, PGS1, PITHD1, POF1B, POLE2, PRCC, PSMB6, RALGDS, RAP2B, RFNG, RTF1, SENP8, SFT2D3, SH3RF1, SHC1, SLC45A4, STAU2, TIFA, WDR3
Column: 41540_2019_90_MOESM4_ESM.xlsx-CRC_GeneSets-Unnamed_202
Caption: of the data, the clusters of co-expression (subsequently referred to as modules, Supplemental Table **2**)  Supplemental Table 2

Genes (40): BTN1A1, C16orf86, C1orf159, CACNA2D3, CHAF1A, CHAT, CHST13, CLDN8, CRYGD, CYBB, DHRS9, DOCK10, DUSP18, EIF5B, FABP2, GMIP, HRAS, LRRC42, MRPL32, NOM1, PHB1, PLCB3, POLA1, PPM1A, PRDX6, PRPS1, PXN, RBM18, RBM23, RHBDF2, SCAPER, SEC16A, SKA2, SKA3, SLC19A2, SLC52A2, STK3, SUCLA2, TIGD2, WDR48
Column: 41540_2019_90_MOESM4_ESM.xlsx-CRC_GeneSets-Unnamed_203
Caption: of the data, the clusters of co-expression (subsequently referred to as modules, Supplemental Table **2**)  Supplemental Table 2

Paper: PMC6459838 (part 23 of 35)
